Source: Rummagene, which extracts columns of genes from supplementary tables. Genes are given as human symbols even where the study used another organism, and not in the table's order.

Genes (8): PRKCE, GABRG2, RBP4, AR, FN1, GABRA2, CA12, DUSP10
Column: fnut-10-1185236.pdf-0-Gene; fnut-10-1185236.nxml--Gene
Caption: treating EY, a Venn diagram (Figure 1B) was used to identify eight shared targets (**Table 1**)  The eight shared targets between the andrographolide and epilepsy with FDR < 0.05 and log FC > 1DUSP10FN1ARPRKCECA12RBP4GABRG2GABRA2

Paper: PMC10266967
